Gene lists read by software from the paper's tables and supplementary files (Rummagene). Names were converted to human gene symbols, whatever the organism studied; row order is not kept.

Genes (16): ANKRD1, ART3, ATP8B1, BHLHE41, CHD5, GRAP, HOMER3, ITGA2, LIN28B, PITPNC1, PLXNB2, SCUBE3, SP140, SRPX, SULF2, TFRC
Column: pone.0022116.s001.xls-a_17_genes-Gene_symbol
Caption: Tukey's test. Among them, 210 genes satisfied the pairwise fold-change criterion >1.2-fold (listed in **File S1**)  Lists of 210 differentially expressed genes that satisfied both the statistical significance criterion and pairwise fold change criterion >1.2-fold.(XLS)  Click here for additional data file

Genes (69): ACADSB, ACOT13, BBS10, BLOC1S3, CCP110, CD14, CECR2, COL6A1, COPZ2, CTBS, DAPK3, DSG2, EXOC6, FASTK, H2AC4, H3C7, HMGN5, HTR1B, IFI35, IFITM3, IL21R, IMPA1, KGD4, LILRA3, LSM5, LSS, MAGOH, MAN2C1, MGLL, MMD, MOB1B, MRPL24, MTIF3, MVK, MYBL1, NADK2, NEUROD2, P4HA1, PIGF, PIP5KL1, PPP1R16B, RAB3IP, RPLP0, SCML1, SCN3B, SENP7, SF3B6, SGK1, SHOC2, SIX2, SLC10A5, SLC18A3, SNRNP48, SNX14, SNX16, SNX24, STK38L, SUB1, TRHDE, USP53, VAMP4, ZFP1, ZNF286A, ZNF32, ZNF354A, ZNF438, ZNF480, ZNF670, ZNF678
Column: pone.0022116.s001.xls-d_70_genes-Gene_symbol

Genes (24): APIP, B3GNT2, BRCA2, CD70, CES1, CTU1, GLRX, HS3ST3B1, HSD17B6, ITGA11, LGR5, LSM8, MMP2, MRPL36, MVD, MVP, NRIP1, SARM1, SEC11C, SLC38A9, ZNF124, ZNF138, ZNF595, ZNF721
Column: pone.0022116.s001.xls-e_25_genes-Gene_symbol

Genes (91): ABCC4, ADAMTS6, ALG11, ALG6, ALKBH8, ANPEP, AP4S1, ATAD5, B3GLCT, BCL2L11, BORA, CAMK1G, CCNB3, CLN5, CPAP, CRLS1, CSK, CTSV, CYP2B6, CYP2R1, DDIAS, DNAJB4, DNAJC3, EDIL3, ELOVL2, EXPH5, FAH, FASTKD1, FASTKD3, FBXL3, FBXO9, FURIN, FZD3, G0S2, GOLT1B, GTF3A, IDH2, IGF2, IL1A, ITGA10, ITPR3, KCNN4, KCNRG, LRP10, LTK, MMP14, MOCS3, MPHOSPH8, MT-ND3, MTM1, NACC1, NAP1L2, NCAM1, NDUFC2, NEK3, NFYB, PCYT2, PDGFRA, PFKL, PIGU, PLAAT3, PTPRZ1, QPCT, RAP2A, RBM8A, RFESD, RPL22, RPL22L1, S100A2, SDCBP2, SETMAR, SKA3, SLC41A2, SNCAIP, SNCB, SPOCK1, SREK1IP1, SUGT1, SYDE2, TNC, TPH1, TYRO3, UBE2J1, UCHL3, UFM1, USPL1, VPS36, WNK1, ZNF383, ZNF624, ZNF675
Column: pone.0022116.s001.xls-f_91_genes-Gene_symbol

Paper: PMC3135611
